Paper: PMC5563168
Gene lists read by software from the paper's tables and supplementary files (Rummagene). Names were converted to human gene symbols, whatever the organism studied; row order is not kept.

Column: ji1700551.nxml--Gene_B
Caption: by CD4+ Th1 cell progenitors in mice (Fig. 3B, see Discussion). Spearman rank correlation (**Table I**)  Spearman rank correlation: top 50 gene associations with CXCL8 expressionEGR1PDGFACCL3CSF2AFTPHEGR3GAPDHCCL4SDF2BTLACHKAATP5OHELZZNF638AKAP13PLP2PLAC8PIKFYVEAP3D1RPS12DAZAP2PLAUZC3H13SSR4ARID5BDUSP10PSMA1ZSWIM6IFITM3AGO2FAM46ACALM1TMF1CAP1MTRNR2L8TXNL1NFKBIAHMGN3CARD8AKIRIN2CRTAMSREK1IP1CD40LGBMPR2MTRNR2L2ACAP2ATP5A1IFITM2RANSLC25A3
Genes (48): ACAP2 AFTPH AGO2 AKAP13 AKIRIN2 AP3D1 ARID5B ATP5F1A ATP5PO BMPR2 BTLA CALM1 CAP1 CARD8 CCL3 CCL4 CD40LG CHKA CRTAM CSF2 DAZAP2 DUSP10 EGR1 EGR3 GAPDH HELZ HMGN3 IFITM2 IFITM3 NFKBIA PDGFA PIKFYVE PLAC8 PLAU PLP2 PSMA1 RAN RPS12 SDF2 SLC25A3 SREK1IP1 SSR4 TENT5A TMF1 TXNL1 ZC3H13 ZNF638 ZSWIM6
